Paper: PMC2532718
Gene lists read by software from the paper's tables and supplementary files (Rummagene). Names were converted to human gene symbols, whatever the organism studied; row order is not kept.

Column: gkn522.nxml--Gene_name
Caption: that is, these mRNAs were potential miRNA targets. Besides, these transcripts represented 45 genes (**Table 2**)  mRNAs upregulated in Drosha depleted HepG2 cells compared with control transfected cells and normal HepG2 cellsSPINK5L3SERPINE1CCND1F3GADD45ADUSP5FN1STS-1MFAP5SATSLC19A2ODC1ANGPTL4MATN2ADMNRG1CYR61DKK1ETS1CTPSRAPGEF2SLC7A11CPA4ABHD5ENO2RND3BMP6CD44PPP1R3FQ9P2H4SLPIGAD1IGFBP3Q7Z2U1HDHD1ADNAJC1OSMRTMEM50AC21orf34ATF3KRT17ABCD3LIMA1C1orf181CDKN1A
Genes (42): ABCD3, ABHD5, ADM, ANGPTL4, ATF3, BMP6, CCN1, CCND1, CD44, CDKN1A, CPA4, CTPS1, DKK1, DNAJC1, DUSP5, ENO2, ETS1, F3, FN1, GAD1, GADD45A, IGFBP3, KRT17, LIMA1, MATN2, MFAP5, NRG1, ODC1, OSMR, PPP1R3F, PUDP, RAPGEF2, RND3, SAT1, SERPINE1, SLC19A2, SLC7A11, SLPI, SPINK13, TMEM50A, UBASH3B, ZNHIT6
